Gene lists read by software from the paper's tables and supplementary files (Rummagene). Names were converted to human gene symbols, whatever the organism studied; row order is not kept.

Genes (37): MAMDC2, MAF, EPHB2, PGAM1, CBX1, OLFML2A, LEP, CXCL3, MAN1A1, RNF152, ASPH, ITGB6, NEK7, SESN3, CXCL8, PHACTR3, SHROOM2, IL1B, SCPEP1, SERPINA1, BMF, IL1A, IL1R1, IL6, CXCL5, TGFBI, PBXIP1, SGK1, HSPB1, LIF, CRCT1, SLITRK6, TNS1, ENDOD1, KRT80, CNOT6, PNRC2
Column: 12864_2017_Article_3628.nxml--48_h_and_120_h_consensus_genes
Caption: In order to identify a core subset of genes that are significantly regulated by INTS1**2**  Deregulation of a core regulome genes due to INTS12 knockdown48 hScrambled vs D-siRNA ALEPAC005863.1OLFML2ASESN3TNS1NEK7MAN1A1MAFBMFSCPEP1PBXIP1CBX1ENDOD1SGK1HSPB1RNF152SERPINA1PGAM1ASPHMAMDC2SHROOM2EPHB2ITGB6IL1R1TGFBISLITRK6PNRC2PHACTR3IL8CRCT1CNOT6LIFKRT80CXCL3IL1BCXCL5IL1AIL6

Paper: PMC5364626
